Source: Rummagene, which extracts columns of genes from supplementary tables. Genes are given as human symbols even where the study used another organism, and not in the table's order.

Genes (9): ASH1L HLA-DQB1 INPP5F LRRK2 MAPT MCCC1 SNCA STK39 TMEM175
Column: v1.xml-Table_1-Gene

Paper: PMC5828522
